Source: Rummagene, which extracts columns of genes from supplementary tables. Genes are given as human symbols even where the study used another organism, and not in the table's order.

Genes (5): DDIT3, MYC, ERBB3, MKNK2, DUSP5
Column: 13287_2022_Article_2927.nxml--Gene
Caption: 50 of the significantly changed DEGs, among them, five representative genes (FERB3, DDIT3, MYC, MKNK**2**)  Differentially expressed genes in the control versus HG and HG versus MSC-CM groupslog2 (fold change)ERBB3DDIT3MYCMKNK2DUSP5

Paper: PMC9205155
